Paper: PMC10858283
Gene lists read by software from the paper's tables and supplementary files (Rummagene). Names were converted to human gene symbols, whatever the organism studied; row order is not kept.

Column: 42003_2024_Article_5855.nxml-Table_1-Protein_name
Genes (43): PCNA, MCM3, GINS3, MCMBP, GINS4, TOPBP1, DONSON, MCM10, MCM5, RECQL4, POLE4, ORC2, RPA3, POLD1, MCM2, POLE2, ORC4, TIPIN, ORC3, POLD2, WDHD1, ORC6, GINS1, ORC5, MCM4, ORC1, CLSPN, MCM7, POLD4, CDC6, POLE3, POLA1, POLD3, POLA2, RPA1, GINS2, TIMELESS, CDT1, POLE, CDC45, RPA2, MTBP, MCM6
